Paper: PMC7754418
Source: Rummagene, which extracts columns of genes from supplementary tables. Genes are given as human symbols even where the study used another organism, and not in the table's order.

Column: RESP-25-1265.nxml--Gene
Caption: Table **6**  Associations of SNP in the coding region of androgen metabolizing genes with testosterone concentrationSRD5A2CYP19A1HSD17B1HSD17B2HSD17B3HSD17B4AKR1C3
Genes (7): HSD17B1, AKR1C3, CYP19A1, HSD17B3, SRD5A2, HSD17B2, HSD17B4
